Paper: PMC10010007
Gene lists read by software from the paper's tables and supplementary files (Rummagene). Names were converted to human gene symbols, whatever the organism studied; row order is not kept.

Column: 13073_2023_1165_MOESM1_ESM.xlsx-Table_S2-Gene_Name
Caption: resection at the Samsung Medical Center in accordance with the Institutional Review Board. Overall, **1**  Additional file 1: Table S1. Clinical annotations of 128 GBM samples used in the study. Table S2. Variants identified by WES and GliomaSCAN. Table S3. Copy number alteration by WES and/or RNA-seq. Table S4. EGFRvIII detection in RNA-seq available samples. Table S5. Input file used for machine learning training
Genes (12): ATRX, EGFR, NF1, NF2, PDGFRA, PIK3CA, PIK3CG, PIK3R1, PTEN, PTPN11, RB1, TP53
